Source: Rummagene, which extracts columns of genes from supplementary tables. Genes are given as human symbols even where the study used another organism, and not in the table's order.

Genes (5): MAP2K7, ALK, ERBB2, BRAF, EGFR
Column: v1.xml-TABLE_6-2-Genetic_Alteration

Paper: PMC9924436
